Paper: PMC12489923
Gene lists read by software from the paper's tables and supplementary files (Rummagene). Names were converted to human gene symbols, whatever the organism studied; row order is not kept.

Column: main.nxml-Table_2-Gene
Genes (7): CCL7, CXCL1, DOK2, GAPDH, GFAP, TLR5, TRIM6
